Gene lists read by software from the paper's tables and supplementary files (Rummagene). Names were converted to human gene symbols, whatever the organism studied; row order is not kept.

Genes (347): A1BG A2M ACTC1 ACTN1 ADAMTS13 ADAMTSL4 ADARB1 ADGRG6 ADIPOQ AFM AGT AHSG ALB ALDOA ALDOB AMBP ANG ANGPTL3 ANPEP AOC3 APCS APMAP APOA1 APOA2 APOA4 APOB APOC1 APOC2 APOC3 APOC4 APOD APOE APOF APOH APOL1 APOM ASGR2 ATRN ATXN1 AZGP1 B2M BCHE BPGM BST1 BTD C1QA C1QB C1QC C1R C1RL C1S C1orf56 C2 C3 C4A C4B C4BPA C4BPB C5 C6 C7 C8A C8B C8G C9 CA1 CA2 CALR CAMP CAP1 CAT CAVIN2 CD14 CD163 CD248 CD44 CD59 CD5L CD93 CDH1 CDH13 CDH5 CETP CFB CFD CFH CFHR1 CFHR2 CFHR3 CFHR4 CFHR5 CFI CFL1 CFP CHL1 CLEC3B CLU CNDP1 CNTN1 COL18A1 COL6A1 COL6A3 COLEC10 COLEC11 COMP CORO1A CP CPB2 CPN1 CPN2 CPQ CRISP3 CRP CRTAC1 CSF1R CST3 CTBS CTSD DAG1 DBH DSG2 ECM1 EFEMP1 ENO1 ENPP2 F10 F11 F12 F13A1 F13B F2 F5 F7 F9 FAH FBLN1 FBLN5 FBN1 FCGBP FCGR3A FCN2 FCN3 FERMT3 FETUB FGA FGB FGG FGL1 FLNA FN1 FRMPD1 FTL GAPDH GC GGH GLIPR2 GNPTG GP1BA GP1BB GPLD1 GPX3 GRN GSN GSTO1 H4C1 H6PD HABP2 HAMP HBA1 HBB HBD HGFAC HLA-A HP HPR HPX HRG HSP90B1 HSPA5 HSPA8 HSPG2 ICAM1 ICAM2 ICOSLG IGF1 IGF2 IGF2R IGFALS IGFBP2 IGFBP3 IGFBP4 IGFBP5 IGFBP6 IGLL1 IL1RAP IL6ST INHBC ISLR ITGA2B ITGB1 ITGB3 ITIH1 ITIH2 ITIH3 ITIH4 ITLN1 JCHAIN KLKB1 KNG1 LAMP2 LBP LCAT LCP1 LDHA LDHB LGALS1 LGALS3BP LILRA3 LPA LRG1 LTF LUM LYVE1 LYZ MAN1A1 MAN2A1 MARCO MASP1 MASP2 MBL2 MCAM MGP MINPP1 MMP2 MMRN1 MSN MST1 MYH9 MYL6 NCAM1 NDST1 NID1 NRP1 OAF OIT3 OLFM1 OPTN ORM1 ORM2 P4HB PCOLCE PCSK9 PCYOX1 PDIA3 PEPD PF4 PFN1 PGK1 PGLYRP2 PI16 PIGR PKM PLA2G7 PLEK PLG PLTP PLXDC2 PON1 PON3 POSTN PPBP PPIA PRDX2 PRDX6 PRG4 PROC PROCR PROS1 PROZ PRSS1 PTGDS PTPRG PTPRJ PVR PZP QSOX1 RARRES2 RBP4 RNASE1 RNASE4 ROBO4 S100A8 S100A9 SAA1 SAA2 SAA4 SELENOP SELL SERPINA1 SERPINA10 SERPINA3 SERPINA4 SERPINA5 SERPINA6 SERPINA7 SERPINC1 SERPIND1 SERPINF1 SERPINF2 SERPING1 SFTPB SH3BGRL3 SHBG SLC4A1 SOD2 SOD3 SPARCL1 SPP2 SSC5D STOM TAGLN2 TF TFRC TGFBI THBS1 THBS4 TIMP1 TLN1 TMSB4X TNC TNXB TPI1 TPM3 TPM4 TTR TUBA4A TUBB TUBB1 VASN VCAM1 VCL VIM VNN1 VTN VWF YWHAZ ZYX
Column: Table1.xlsx-ValidValues-Genes; Table1.xlsx-ImputedValues-Genes; Table1.xlsx-CV-Genes; Table1.xlsx-Correlationmatrix-Var2

Paper: PMC13654744
